Paper: PMC11208489
Source: Rummagene, which extracts columns of genes from supplementary tables. Genes are given as human symbols even where the study used another organism, and not in the table's order.

Column: fonc-14-1412583.nxml-Table_3-GeneID
Genes (18): ADRA1D, APOC4, CCL14, CDH11, CLCN4, CXCL12, GBP6, ID4, IFNW1, IL33, NEGR1, NTRK2, OCLN, RGPD3, RNF17, VCAM1, WFIKKN2, YAP1
